Source: Rummagene, which extracts columns of genes from supplementary tables. Genes are given as human symbols even where the study used another organism, and not in the table's order.

Genes (17): EDF1, UBA3, ANXA1, AHSG, LAMC1, SFRP1, CUTA, LYPD3, APOA1, H2BC12L, STC1, S100P, S100A6, LIF, DPY30, CCN2, ANXA2
Column: biology-09-00039.nxml--Unnamed_3
Caption: for MDA-MB-468 and MDA-MB-231 cells secretome and lysate are shown in Table 1 and **Table 2**  Differentially expressed proteins identified using SWATH MS analysis of MDA-MB-231 cell lysate and secretome following adrenoceptor agonism/antagonismTreatment (vs UT)NEISOODBABAFDBNLS10A4THIONEDD8ANXA2CYTBPEBP1PRDX3LEG1GLRX3ANXA5TGM2ICI 118,5512A5EANX11OST48CALXS10AAANXA4GALT2DNJA2CP1B1ICI 118,551 + NECP013

Genes (17): ANXA2, MT-CYB, TGM2, ACAA1, ANXA5, BANF1, PEBP1, PRDX3, DDOST, ANXA11, ANXA4, B3GALT4, ELANE, GLRX3, NEDD8, DBNL, C6orf58
Column: biology-09-00039.nxml--Unnamed_0

Paper: PMC7168268
